Source: Rummagene, which extracts columns of genes from supplementary tables. Genes are given as human symbols even where the study used another organism, and not in the table's order.

Genes (115): ADRA1A, ADRA1B, ADRA1D, ADRA2A, ADRA2B, ADRA2C, ADRB1, ADRB2, ATF2, BAX, BCL2, BCL2L1, BIRC5, BMP4, BTK, CA1, CA4, CASP1, CASP3, CASP8, CASP9, CCND1, CCND2, CDKN1A, CHRM1, CHRM2, CHRM3, CHRM4, CHRNA2, CHRNA7, CREB1, CSF2, CTRB1, CTSB, CYP1A1, DPP4, DRD1, DUOX2, E2F1, ENPP7, ESR1, F10, F2, F7, FASLG, FASN, FOS, GABRA1, GABRA2, GABRA3, GABRA5, GAP43, GFAP, GRIA2, HSP90AA1, HTR2A, HTR3A, ICAM1, IGF2, IL1B, IL6, INPPL1, JUN, KCNH2, LITAF, LTA4H, MAOA, MAOB, MAP2, MAPK8, MAPK8IP2, MCL1, MMP1, MMP2, MMP3, MMP9, NCOA2, NFKBIA, NOS2, NOS3, NQO2, OPRM1, PDE3A, PECAM1, PGR, PIK3CG, PKIA, PLAU, PON1, PRKACA, PRKCA, PRKCB, PRKCG, PRSS1, PRSS3, PTGER3, PTGS1, PTGS2, PTPN1, PTPN6, RAC1, RB1, RELA, RXRA, SCN5A, SELE, SELP, SLC6A2, SLC6A3, SLC6A4, STAT3, TGFB1, TNF, TOP2A, TP53
Column: 12906_2023_3983_MOESM2_ESM.xlsx-Table_S2-Unnamed_4
Caption: A total of 20 FC active compounds were obtained from TCMSP database (Table S**1**)  Additional file 2: Table S1. Active compounds of Fraxini Cortex. Table S2. Predicted targets of the Fraxini Cortex compounds. Table S3. The hub genes enriched in biological processes. Table S4. The hub genes enriched in cellular components. Table S5. The hub genes enriched in molecular function. Table S6. KEGG pathway enrichment analysis of the hub genes. Table S7. Molecular docking of four compounds for UC targets. Table S8. The mRNA expression profile of FC targets in IL-17 signaling pathway

Genes (22): CASP1, CASP3, CASP9, CCND1, CDKN1A, CSF2, FOS, HSP90AA1, ICAM1, IL1B, IL6, MAPK8, MMP1, MMP3, MMP9, NFKBIA, PTGS2, RELA, STAT3, TGFB1, TNF, TP53
Column: 12906_2023_3983_MOESM2_ESM.xlsx-Table_S7-Table_S7_Molecular_docking_of_four_compounds_for_UC_targets

Genes (14): CASP3, CSF2, FOS, HSP90AA1, IL1B, IL6, MAPK8, MMP1, MMP3, MMP9, NFKBIA, PTGS2, RELA, TNF
Column: 12906_2023_3983_MOESM2_ESM.xlsx-Table_S8-Table_S8_The_mRNA_expression_profile_of_FC_targets_in_IL-17_signaling_pathway

Paper: PMC10170718
